Paper: PMC12380619 (part 3 of 3)
Gene lists read by software from the paper's tables and supplementary files (Rummagene). Names were converted to human gene symbols, whatever the organism studied; row order is not kept.

Column: 41375_2025_2667_MOESM2_ESM.xlsx-Table_S13-Unnamed_20
Genes (1621): AAGAB, AASDH, ABCA6, ABCA7, ABCB7, ABCC1, ABCD1, ABCD3, ABHD11, ABI2, ABL1, ABR, ACACB, ACAD10, ACBD5, ACD, ACO2, ACOX3, ACSF3, ACSL1, ACSS1, ACTR5, ADA, ADA2, ADAM10, ADAM19, ADAMTS6, ADAR, ADARB1, ADCK1, ADCY3, ADGRB1, ADPGK, AEBP1, AEBP2, AFDN, AFF1, AFF3, AFF4, AGAP3, AGBL2, AGL, AGPAT3, AHI1, AKAP8, AKAP9, AKT1, ALDH5A1, ALG1, ALG13, ALKBH3, AMPD3, AMZ2, ANAPC13, ANAPC4, ANKMY1, ANKRD10, ANKRD11, ANKRD13C, ANKRD17, ANKRD26, ANKRD28, ANKRD36, ANKRD36B, ANKRD36C, ANKRD40, ANKRD49, ANKRD52, ANO9, AP3B1, AP4E1, AP5Z1, APBA3, APBB1IP, APBB2, APPL1, ARAP1, ARB2A, AREL1, ARFIP1, ARFRP1, ARHGAP17, ARHGAP21, ARHGAP24, ARHGAP33, ARHGAP35, ARID1B, ARID3A, ARL6IP5, ARL6IP6, ARMC2, ARMC7, ARMC8, ARMCX2, ARMCX4, ARMH3, ARPC5L, ARRDC2, ARRDC3, ARSB, ASAH1, ASCC1, ASCC2, ASPSCR1, ASXL1, ATAD1, ATAD2B, ATG12, ATG14, ATG16L2, ATG7, ATIC, ATL2, ATP10D, ATP11A, ATP13A2, ATP13A3, ATP2C1, ATP6V0B, ATXN7, AUTS2, AVEN, BACH2, BAG1, BAK1, BANP, BATF, BAZ2B, BBS4, BBS9, BCAS3, BCAS4, BCCIP, BEND5, BFAR, BICDL1, BIRC6, BLM, BLTP1, BLTP3A, BMP2K, BRAF, BRD1, BRD10, BRD8, BRPF1, BTBD9, BTD, BTN2A2, BTRC, BUD13, BZW1, C10orf88, C12orf43, C16orf54, C17orf67, C19orf47, C1QTNF6, C1orf159, C1orf174, C1orf35, C2CD2L, C2orf76, C2orf92, C6orf89, CAB39, CABIN1, CACNA1F, CALCOCO1, CALM1, CALU, CAMK2D, CAMK2G, CAND1, CANT1, CAP1, CAPN12, CAPN15, CAPN7, CAPZA1, CARD8, CARF, CARM1, CARMIL1, CARMIL2, CARNS1, CARS1, CARS2, CASP2, CASP3, CASTOR2, CASZ1, CATSPERG, CBLN3, CBR4, CBX6, CC2D1B, CCAR1, CCDC12, CCDC141, CCDC157, CCDC159, CCDC186, CCDC22, CCDC32, CCDC6, CCDC68, CCDC77, CCDC92, CCHCR1, CCNQ, CCNT2, CCZ1B, CD37, CD44, CD72, CDC26, CDC27, CDC42BPG, CDC42SE2, CDK10, CDK17, CDK2, CDK5, CDK5RAP2, CDK8, CDKL1, CDKN2A, CDR2, CELF1, CELSR1, CEP104, CEP128, CEP131, CEP164, CEP192, CEP290, CEP44, CEP63, CEP68, CES4A, CFAP119, CFAP410, CFAP44, CFAP68, CHAF1A, CHCHD6, CHD1, CHD1L, CHD3, CHD9, CHI3L2, CHIC2, CHIT1, CHMP1A, CHST10, CHUK, CKAP4, CKS1B, CLCN3, CLDN15, CLEC2D, CLINT1, CLK4, CLNK, CLSTN3, CLTB, CNEP1R1, CNIH3, CNPY3, COA1, COG1, COG3, COG5, COL18A1, COL19A1, COL4A4, COMMD1, COMT, COP1, COPB2, COPS5, COPZ2, COQ8A, COX11, COX20, CPAP, CPEB4, CPNE5, CPSF1, CPSF4, CRAMP1, CREB3L2, CREBBP, CREM, CROCC, CRYBG1, CSAD, CSF2RB, CSGALNACT2, CSNK1G3, CSPP1, CTBS, CTC1, CTCF, CTPS2, CTSA, CTSH, CUL4A, CUL4B, CUL7, CUL9, CXCR5, CYB561A3, CYFIP2, CYP2D7, CYP2R1, CYTH4, D2HGDH, DALRD3, DBF4, DBR1, DCAF12, DCAF15, DCAF5, DCAKD, DCLRE1C, DCP2, DCUN1D1, DCUN1D2, DDX20, DDX43, DDX54, DEF8, DENND1A, DENND2D, DENND4A, DENND4C, DERA, DERL3, DEXI, DGKA, DGKQ, DHRS4L2, DHRS7, DHTKD1, DHX29, DHX36, DHX37, DHX57, DICER1, DIP2B, DIS3L, DIS3L2, DLG2, DLGAP4, DMPK, DMTF1, DMXL1, DNAH1, DNAJA3, DNAJB14, DNAJC13, DNAJC15, DNAJC8, DNHD1, DNM1L, DNMT3A, DNPEP, DOCK10, DOCK2, DOCK6, DOCK9, DOK3, DOP1A, DPH1, DPH5, DPP8, DPP9, DPY19L4, DPYSL2, DROSHA, DTNBP1, DTWD1, DTX1, DUS4L, DUSP11, DUSP8, DUT, DYM, DYNC1I2, DYNC1LI1, DYRK1A, DZANK1, ECE1, EDC4, EDEM2, EDEM3, EEA1, EED, EEF1B2, EEF2K, EFR3A, EGLN1, EHBP1, EHD3, EHMT1, EIF2AK1, EIF2AK2, EIF2AK4, EIF2B5, EIF3A, EIF3D, EIF4G1, EIF4G3, EIF5B, ELAC2, ELF1, ELMO1, ELMOD3, EMC10, EME2, EML3, EML4, EMP3, ENDOG, ENO3, ENOSF1, ENTPD4, ENTPD6, EOGT, EP300, EP400, EPG5, EPS8L2, ERAP2, ERBB2, ERC1, ERCC1, ERCC8, ERGIC1, ERI3, ERICH1, ERO1A, ERO1B, ESF1, ETNK1, EXOC2, EXOC3, EXOC4, EXOC5, EXOC7, EXOG, EXOSC9, FAM120AOS, FAM177A1, FAM193A, FAM204A, FAM219B, FAM241A, FAM3A, FAM3C, FAM78A, FAM81A, FANCD2, FASTK, FASTKD2, FBXL20, FBXL4, FBXO21, FBXO38, FBXO41, FBXO42, FBXO9, FBXW11, FBXW2, FBXW8, FCGRT, FCHO2, FCHSD2, FCRLA, FGD2, FGD3, FHIP2B, FIG4, FIS1, FKBP8, FKTN, FLII, FLNA, FLVCR1, FLYWCH1, FMNL3, FMO4, FN3KRP, FNDC3A, FOXK1, FOXK2, FOXN2, FOXRED1, FRA10AC1, FRG1, FRMD8, FRS3, FRY, FRYL, FTSJ3, FUBP1, FUBP3, FUZ, FXR1, FXR2, FYRD1, GABBR1, GALK2, GALNS, GALNT2, GALNT7, GANC, GAPVD1, GARRE1, GATAD1, GATAD2B, GBA2, GBE1, GCFC2, GCLM, GCN1, GDF11, GFM2, GGA1, GGT7, GIGYF2, GIN1, GK5, GKAP1, GLCCI1, GLMP, GLS, GLS2, GLYCTK, GMFB, GNAI3, GNAZ, GNPTG, GNS, GOLGA1, GOLGA4, GOLIM4, GOLM2, GOLPH3L, GON4L, GORASP1, GPALPP1, GPBP1L1, GPCPD1, GPD2, GPR160, GRAMD1A, GRK3, GSDMB, GSE1, GSK3A, GTF2A1, GTF2F1, GTF2H2C, GTF3A, GTF3C3, GTPBP1, GTPBP6, GTPBP8, HACD1, HACE1, HAGHL, HARS1, HARS2, HAUS5, HAUS8, HCCS, HDAC9, HDHD5, HDIP1, HEATR5B, HECTD4, HELQ, HEMK1, HERC2, HERC3, HERC5, HERC6, HIBADH, HIBCH, HINT1, HLA-DRA, HLTF, HM13, HMBOX1, HMGN4, HMOX1, HNRNPF, HNRNPL, HNRNPM, HOOK2, HOOK3, HP1BP3, HPCAL1, HPS1, HSBP1, HSD17B7, HSF1, HSF2, HSPA4, HSPBAP1, HTT, HYCC1, HYI, IARS2, IBTK, ICAM2, ICE1, IDH3G, IDI1, IFFO1, IFNAR1, IFT172, IKBIP, IKZF1, IKZF5, IL17RB, ILKAP, IMPDH1, ING5, INPP4B, INPPL1, INSIG1, INTS1, INTS11, INTS12, INTS3, IPO9, ISG20, ISOC2, IST1, ITGA10, ITGA4, ITGAM, ITGB1BP1, ITGB3BP, ITGB7, ITPK1, ITPKB, ITSN2, IZUMO4, JAK1, JAK2, JMJD1C, JMY, KAT2B, KAT5, KAT6B, KATNBL1, KATNIP, KCNQ5, KDM1A, KDM7A, KDM8, KHNYN, KIAA0319L, KIAA1191, KICS2, KIF13B, KIF20B, KIZ, KLC4, KLF7, KLF9, KLHDC2, KLHDC4, KLHL20, KLHL24, KLHL7, KMT2A, KMT2B, KMT2D, KMT5C, KPNA5, KPNB1, KRAS, KRCC1, KSR1, L3MBTL3, LAMTOR1, LARS1, LASP1, LCN8, LCOR, LEO1, LETM1, LFNG, LIG1, LIMK2, LIMS1, LIN52, LINS1, LMF1, LMNB2, LMO7, LONP1, LPAR5, LPCAT4, LRCH1, LRCH3, LRIG2, LRPPRC, LRRC14, LRRC27, LRRC37A3, LRRC40, LRRK1, LRWD1, LSG1, LSM5, LSM7, LSS, LTB4R, LTBP3, LTN1, LY6E, LY9, LYRM2, LYST, LZIC, LZTFL1, MACF1, MACO1, MADD, MAMDC4, MAN1A2, MAN2A1, MAN2C1, MANBA, MAP2, MAP2K4, MAP3K3, MAP3K5, MAP3K7, MAP6, MAPDA, MAPK8, MAPK8IP3, MAPK9, MARCKSL1, MARK3, MAX, MBD1, MBD5, MCCC1, MCM3, MCM3AP, MCM6, MCM9, MCTP2, MCTS1, MDC1, MDN1, MED1, MED13L, MED14, MED16, MED19, MED23, MED24, MEGF6, MEGF8, MEI1, METTL16, METTL22, METTL3, METTL4, MFN2, MFNG, MFSD8, MGA, MGAT1, MICAL1, MINDY2, MINK1, MINPP1, MIX23, MKLN1, MLLT3, MLX, MMAA, MMP14, MMP17, MMS22L, MON2, MORN1, MOV10, MPC1, MPHOSPH8, MPV17, MRE11, MRI1, MROH1, MRPL3, MRPL32, MRPS21, MRPS25, MSH2, MSI2, MSL1, MSL2, MTA3, MTDH, MTERF2, MTIF3, MTM1, MTMR1, MTMR12, MTMR6, MTPN, MTREX, MTRR, MYBL2, MYO15B, MYO18A, MYO1C, MYO1D, MYO9A, MYO9B, MYOM1, MYSM1, MZF1, MZT2A, NAA25, NAA38, NAALADL1, NABP1, NADK, NADSYN1, NAGK, NAP1L4, NAPA, NARF, NBN, NBPF8, NCAPD2, NCBP1, NCBP3, NCK2, NCOA2, NDEL1, NDUFAB1, NDUFAF7, NECAP2, NEDD9, NEK1, NEK4, NEMF, NF2, NFKB1, NFKBID, NFYC, NHERF1, NHLRC2, NIBAN3, NINL, NIPAL2, NIPAL3, NIPBL, NIPSNAP1, NKAPD1, NKTR, NLN, NLRP2, NLRX1, NMB, NMRAL1, NOC2L, NOC3L, NOL4L, NOM1, NOMO2, NOP9, NOSIP, NOXA1, NPC1, NPHP4, NPIPB4, NPIPB5, NQO2, NSFL1C, NSMAF, NSMCE4A, NT5DC1, NTAQ1, NUDT1, NUDT22, NUMB, NUP133, NUP153, NUP155, NUP160, NUP210, NUP35, NUP37, NUP50, NUP58, NUP85, NUP98, OARD1, OAS3, OBSCN, OCIAD2, OCRL, OGDH, OGFOD3, OGG1, OGT, OPN3, ORC3, ORMDL3, OSBPL10, OSBPL3, OSGEP, OTUD3, OTUD4, OTULIN, OXR1, PABPC1L, PAFAH1B1, PAK4, PALB2, PAPSS1, PAQR6, PARP4, PARP6, PARP8, PAWR, PBRM1, PBX3, PCBP3, PCGF3, PCK2, PCM1, PCNX3, PCSK7, PDE4DIP, PDE7A, PDE8A, PDPR, PDS5B, PDXDC1, PDZD8, PEAK1, PEBP1, PEMT, PEX14, PEX7, PFKL, PFKM, PGAP2, PGGT1B, PGM1, PHACTR4, PHAF1, PHF20L1, PHF21A, PHF5A, PHF7, PHF8, PHIP, PHKB, PHLDB3, PHLPP2, PI4KA, PIAS2, PIDD1, PIGB, PIGG, PIGL, PIGQ, PIGR, PIGT, PIGU, PIK3CA, PIN1, PIN4, PIP4K2B, PIP5K1C, PITPNM1, PITRM1, PKD1, PKN2, PLA2G6, PLAGL1, PLCG1, PLCH2, PLD3, PLEC, PLEKHF2, PLEKHG1, PLPBP, PLSCR1, PM20D2, PML, PMM2, PMPCA, PNKP, PNO1, PNPLA7, POLA1, POLD1, POLE, POLR1B, POLR1D, POLR1F, POLR3D, POLR3E, POLR3F, POM121, POMP, POMT1, POU2AF1, POU2F2, PPFIA1, PPFIBP2, PPHLN1, PPIG, PPIH, PPIL3, PPM1G, PPME1, PPP1R10, PPP1R12C, PPP1R3E, PPP2CA, PPP2CB, PPP2R3B, PPP2R5A, PPP3CA, PPP4R3A, PPP4R3B, PPP6R1, PQBP1, PRCD, PRCP, PRDM10, PRDM15, PRDM8, PREX1, PRIMPOL, PRKAG2, PRKCD, PRKCE, PRKCZ, PRKD2, PRMT1, PRMT2, PRMT7, PROSER3, PRP4K, PRPF19, PRPF31, PRPF38A, PRPF39, PRPF6, PRPF8, PRRC2A, PSMC6, PSMD2, PSMD5, PSME3, PSPC1, PSPH, PSTPIP1, PTBP2, PTCD2, PTGES2, PTK2B, PTPA, PTPN1, PTPN18, PTPN7, PTPRA, PTPRC, PXK, PXN, PYGB, QSOX2, R3HDM1, RAB11FIP4, RAB22A, RAB35, RAB37, RABEP2, RABGAP1L, RABL2A, RABL2B, RABL6, RAC2, RALGAPA2, RALGPS1, RANBP10, RANGAP1, RANGRF, RARG, RARS2, RASGRF1, RASGRP1, RASGRP3, RASSF2, RASSF7, RAVER2, RB1CC1, RBCK1, RBL2, RBM17, RBM19, RBM33, RBM45, RBM47, RBM6, RBMS1, RCL1, RCOR1, RECQL, REL, RELCH, RER1, RERE, RETREG2, RETREG3, RFT1, RFX3, RGL2, RHBDF2, RHEB, RHPN2, RIC1, RINL, RINT1, RMC1, RMDN1, RMDN2, RNASEH2B, RNASEH2C, RNF11, RNF111, RNF122, RNF123, RNF13, RNF141, RNF144B, RNF145, RNF146, RNF149, RNF166, RNF167, RNF187, RNF34, RNF40, RNH1, RNPEP, RO60, ROCK2, ROR1, RPP30, RPRD1B, RPRD2, RPS6KA3, RRAGB, RRBP1, RRM1, RRN3, RRP1, RTRAF, RTTN, RUFY1, RYBP, SACM1L, SAE1, SAFB2, SAMD9L, SAMHD1, SBF1, SBNO2, SCAF4, SCAI, SCAP, SCAPER, SCART1, SCFD1, SCMH1, SCNN1D, SCO1, SCPEP1, SDCCAG8, SDF4, SEC14L1, SEC22C, SEL1L, SEL1L3, SEMA4A, SEMA7A, SENP1, SENP7, SERGEF, SERPINB9, SESN1, SETBP1, SFI1, SGCA, SGCB, SGMS1, SGPL1, SGSM1, SGSM2, SH2B1, SH3BP5L, SH3GL1, SH3KBP1, SHC1, SHLD1, SIK3, SINHCAF, SIPA1, SIRAL1, SIRAL2, SIRT1, SIRT2, SKIC3, SKIC8, SKP1, SLBP, SLC11A2, SLC12A4, SLC15A4, SLC17A9, SLC18B1, SLC20A2, SLC22A15, SLC23A1, SLC23A2, SLC25A12, SLC25A13, SLC25A14, SLC25A16, SLC25A17, SLC25A23, SLC25A29, SLC25A40, SLC25A42, SLC30A9, SLC35A5, SLC39A13, SLC5A6, SLC66A1, SLC67A1, SLC67A2, SLC6A16, SLC71A2, SLC7A6, SLC9A8, SLC9B2, SLC9D1, SLCO4A1, SMARCA4, SMARCAL1, SMARCC2, SMARCD1, SMIM15, SMIM19, SMN1, SMPD4, SMYD4, SNAPC2, SNIP1, SNRK, SNRNP200, SNX20, SNX25, SNX4, SOCS7, SON, SORD, SOS1, SP2, SPAG9, SPATS2, SPDL1, SPHK2, SPI1, SPIDR, SPIN2B, SPPL2A, SPRYD7, SPTLC1, SPTSSA, SREK1, SRI, SRMS, SRRT, SRSF6, SS18, SSH1, SSR4, ST7L, STAG1, STAM2, STARD3, STARD7, STAT5B, STAU2, STK11IP, STK38L, STOML2, STT3A, STT3B, STX6, STXBP3, STXBP5, SUCLG2, SUGP1, SUN2, SUPT20H, SUPT3H, SUPV3L1, SYNE1, SYNE2, SYNE3, SYNRG, SZT2, TAF11, TAF1A, TAF1B, TAF1C, TAF2, TAF4, TAF4B, TAF6L, TAMM41, TAPBP, TARBP1, TARBP2, TARS1, TARS2, TASP1, TBC1D19, TBC1D22B, TBC1D23, TBC1D5, TBCD, TBCK, TBL1XR1, TCEAL8, TCF19, TCF4, TCOF1, TCP11L1, TCP11L2, TCTN1, TCTN2, TECPR1, TEKTIP1, TESPA1, TEX10, TFAM, TFEB, TGFBR2, TGOLN2, THAP12, THOC1, THOC5, THRA, TIA1, TIMM50, TIMM9, TLE1, TLN1, TMC8, TMCO4, TMEM123, TMEM126B, TMEM14A, TMEM164, TMEM218, TMEM222, TMEM237, TMEM25, TMEM250, TMEM254, TMEM260, TMEM39B, TMEM44, TMEM62, TMEM63A, TMEM71, TMEM87B, TMF1, TMPRSS13, TMX3, TNKS, TNKS2, TNPO2, TNRC6B, TNRC6C, TNS3, TOE1, TOGARAM1, TOM1, TONSL, TOP1MT, TOP3B, TP53BP1, TP53I11, TPCN1, TPGS2, TPRA1, TPRG1L, TRADD, TRAFD1, TRAM2, TRANK1, TRAPPC8, TRAPPC9, TRDMT1, TREML2, TRIM65, TRIM66, TRIO, TRIQK, TRIT1, TRMT10B, TRMT2A, TRNAU1AP, TRPV2, TSC1, TSC2, TSPAN32, TTBK2, TTC12, TTC17, TTC21A, TTC21B, TTC27, TTC31, TTC7A, TTC9, TTLL5, TUBB2A, TUBGCP3, TUBGCP4, TUSC2, TWF1, TXNDC11, TXNL4A, TXNL4B, TYW1B, TYW3, UBA1, UBA6, UBE2E3, UBE2O, UBE2V2, UBE2Z, UBE3A, UBE3B, UBE4B, UBL3, UBP1, UBQLN4, UBR4, UBR5, UBR7, UBXN11, UBXN4, UBXN7, UCHL5, UCKL1, UFL1, UGGT2, UHRF2, ULK1, ULK3, ULK4, UNK, URM1, USB1, USE1, USP10, USP25, USP28, USP32, USP33, USP42, USP45, USP6NL, USP9X, UTP15, UTRN, UVRAG, VARS1, VAV2, VAV3, VILL, VOPP1, VPS11, VPS13B, VPS13C, VPS26C, VPS29, VPS35L, VPS36, VPS39, VPS53, VPS54, VPS8, VTI1A, VWA8, WASHC1, WASHC4, WASHC5, WASL, WBP1L, WDR12, WDR18, WDR19, WDR35, WDR36, WDR43, WDR45, WDR47, WDR59, WDR75, WHAMM, WHRN, WIPI2, WNT3, XKR6, XKRX, XPO4, XPO5, XPO6, XPOT, YEATS2, YIF1B, YIPF1, YTHDC2, ZBTB2, ZBTB20, ZBTB24, ZBTB40, ZBTB7B, ZC3H15, ZC3HC1, ZCCHC18, ZCCHC4, ZDHHC13, ZDHHC24, ZEB2, ZER1, ZFAND2B, ZFP90, ZFPM1, ZFYVE27, ZKSCAN5, ZMAT5, ZMIZ2, ZNF14, ZNF141, ZNF154, ZNF18, ZNF202, ZNF211, ZNF213, ZNF226, ZNF239, ZNF253, ZNF26, ZNF264, ZNF266, ZNF273, ZNF3, ZNF30, ZNF316, ZNF318, ZNF33B, ZNF418, ZNF44, ZNF471, ZNF480, ZNF496, ZNF514, ZNF528, ZNF529, ZNF566, ZNF595, ZNF598, ZNF605, ZNF621, ZNF641, ZNF678, ZNF687, ZNF701, ZNF707, ZNF75D, ZNF827, ZNF83, ZNF831, ZNF846, ZNF860, ZNF862, ZNF92, ZRSR2, ZSCAN18, ZSCAN25, ZSWIM6, ZUP1, ZZEF1

Column: 41375_2025_2667_MOESM2_ESM.xlsx-Table_S15-Unnamed_4
Genes (144): ACAD10, ACAD8, ADARB1, AFMID, AIG1, ANKRD54, AP1M1, ARAF, ARFGAP3, ARHGAP9, ATP11B, ATP2B4, ATPAF1, AUH, BAIAP2, BANP, BCL2A1, BRK1, C15orf40, CAB39, CALCOCO1, CAMK2D, CARD8, CCDC159, CCDC47, CCDC91, CD44, CFAP119, CFLAR, CNNM3, CNTRL, COP1, CPSF4, CRYBG1, CYBC1, CYTH1, DCAKD, DDX18, DEF8, DNAJB14, E2F6, EHD3, EHMT1, EMSY, ERICH1, EYA3, FBL, FBXW8, FGD2, FIG4, FKBP11, FKBP15, FLOT2, GOLM2, GSPT1, GTF2H1, HDLBP, HRK, HSD17B4, IFT80, IGFLR1, INTS4, INTS6L, KDM6B, KRABD5, LETMD1, LIG1, LUC7L2, LYSMD3, MADD, MAPKAP1, MBNL2, MEF2C, METTL8, MGAT1, MICAL1, MIS18BP1, MPC1, MTHFSD, MYO18A, NLRC5, NOL8, NPRL3, NSD1, NSMCE4A, PARP8, PAX5, PCYT2, PEX6, PMPCB, PPT1, PRORP, PSMC6, PTEN, PYROXD1, RCSD1, RHOT1, RNF40, SCRIB, SDCCAG8, SDK2, SERPINB8, SETD2, SGMS1, SIDT1, SKIC3, SLC22A15, SLC25A14, SLC2A11, SMAD3, SMARCC1, SMIM19, SRSF7, SUPT7L, SUPV3L1, SZT2, TAF13, TAF15, TAMM41, TAOK2, TATDN1, TBL1XR1, TM9SF3, TMEM141, TRAF6, TRIO, TRRAP, TTC3, TUBGCP3, TXN2, UBAP1L, UBP1, UCKL1, ULK3, USF3, USP40, UVRAG, VPS25, VPS52, VRK2, VRK3, WASHC2A, WASHC2C, WDR45B

Column: 41375_2025_2667_MOESM2_ESM.xlsx-Table_S15-Unnamed_20
Genes (131): ACAD8, ADARB1, AFMID, AIG1, ANKRD54, AP1M1, ARAF, ARFGAP3, ARHGAP9, ATP11B, ATP2B4, AUH, BANP, BCL2A1, BRK1, C15orf40, CAB39, CALCOCO1, CAMK2D, CARD8, CCDC159, CCDC47, CCDC91, CD44, CFAP119, CFLAR, CNNM3, CNTRL, COP1, CPSF4, CRYBG1, CYBC1, CYTH1, DCAKD, DDX18, DEF8, DNAJB14, E2F6, EHD3, EHMT1, EMSY, ERICH1, EYA3, FBL, FBXW8, FGD2, FIG4, FKBP15, FLOT2, GOLM2, GSPT1, GTF2H1, HDLBP, HRK, HSD17B4, INTS4, INTS6L, KDM6B, LETMD1, LIG1, LYSMD3, MADD, MAPKAP1, MBNL2, MEF2C, METTL8, MGAT1, MICAL1, MIS18BP1, MPC1, MTHFSD, MYO18A, NLRC5, NOL8, NPRL3, NSD1, NSMCE4A, PARP8, PAX5, PCYT2, PEX6, PMPCB, PPT1, PSMC6, PTEN, PYROXD1, RCSD1, RHOT1, RNF40, SCRIB, SDCCAG8, SDK2, SETD2, SGMS1, SIDT1, SKIC3, SLC22A15, SLC25A14, SMAD3, SMARCC1, SMIM19, SRSF7, SUPT7L, SUPV3L1, SZT2, TAF13, TAF15, TAMM41, TAOK2, TATDN1, TBL1XR1, TM9SF3, TRAF6, TRIO, TRRAP, TTC3, TUBGCP3, TXN2, UBP1, UCKL1, ULK3, USF3, USP40, UVRAG, VPS25, VPS52, VRK2, VRK3, WASHC2A, WASHC2C, WDR45B

Column: 41375_2025_2667_MOESM2_ESM.xlsx-Table_S16-Unnamed_4
Genes (131): ABI1, ACSL1, ADAM22, ANKAR, ANKRD36C, ANP32A, ANXA7, ARHGAP10, ARHGAP11A, ARMC10, ASXL1, ATR, AVL9, BDH2, BLZF1, BMAL1, BROX, C2CD5, CAMK2D, CASK, CBX5, CCDC150, CEP55, CHD2, CMC1, COP1, COPB2, CPNE8, CPSF7, CTSC, DAGLB, DDX42, DNAJC13, DPH3, EFCAB13, ENOSF1, ERBIN, ERGIC3, EXOC1, EXOC7, FAM135A, FBH1, FRYL, GATAD1, HERPUD2, HINT2, HMBOX1, HSD17B4, HSF2, HSH2D, HTD2, IPO8, ITPR2, IWS1, KDM6A, KIAA0753, KIF21A, KMT5A, LRP10, LRP8, MACC1, MAP2K4, MAP3K7, MAP4, MCM8, MCOLN2, MLLT10, MMP24OS, MPC1, NF1, NF2, NLRC5, NTAN1, ODF2, ORC4, P4HA1, PAN3, PCNX1, PIGG, PLPP5, PSIP1, PSMC6, PTEN, PTMA, PTPN2, PUM2, PUS10, RAD51AP1, RHOT1, RNF19A, RO60, RTCB, RWDD1, SCMH1, SEC11C, SIRT2, SLC25A40, SLC25A6, SLC35E1, SLC39A9, SLMAP, SLTM, SLU7, SMARCC1, SPN, SPPL2A, ST7, STK3, STT3A, SUB1, SUPT6H, TADA2A, TAF1, TAP1, TBC1D15, TEX30, THOP1, TM9SF3, TMEM219, TMPO, TRIP11, TSPAN12, TUBGCP3, UAP1, UBE3A, UBXN2B, USP15, USP8, WAPL, XPC, ZNF721

Column: 41375_2025_2667_MOESM2_ESM.xlsx-Table_S16-Unnamed_20
Genes (119): ABI1, ACSL1, ADAM22, ANKAR, ANKRD36C, ANP32A, ANXA7, ARHGAP10, ARHGAP11A, ARMC10, ASXL1, ATR, AVL9, BLZF1, BMAL1, BROX, C2CD5, CAMK2D, CASK, CBX5, CCDC150, CEP55, CHD2, CMC1, COP1, COPB2, CPNE8, CPSF7, CTSC, DDX42, DNAJC13, DPH3, ENOSF1, ERBIN, ERGIC3, EXOC1, EXOC7, FAM135A, FBH1, FRYL, GATAD1, HERPUD2, HMBOX1, HSD17B4, HSF2, HSH2D, IPO8, ITPR2, IWS1, KDM6A, KIF21A, KMT5A, LRP10, LRP8, MACC1, MAP2K4, MAP3K7, MAP4, MCM8, MCOLN2, MLLT10, MPC1, NLRC5, NTAN1, ODF2, ORC4, P4HA1, PAN3, PCNX1, PIGG, PLPP5, PSIP1, PSMC6, PTEN, PTMA, PTPN2, PUM2, PUS10, RAD51AP1, RHOT1, RNF19A, RO60, RTCB, RWDD1, SCMH1, SEC11C, SIRT2, SLC25A40, SLC25A6, SLC39A9, SLMAP, SLTM, SLU7, SMARCC1, SPPL2A, ST7, STK3, STT3A, SUB1, SUPT6H, TADA2A, TAF1, TAP1, TBC1D15, TEX30, THOP1, TM9SF3, TMEM219, TMPO, TRIP11, TSPAN12, TUBGCP3, UAP1, UBE3A, UBXN2B, USP15, USP8, WAPL, XPC

Column: 41375_2025_2667_MOESM2_ESM.xlsx-Table_S17-Unnamed_1
Genes (34): ARL14EPL, CAMTA1, CNGB3, CREM, CYSTM1, DUOX2, DUSP4, EHMT1, FAM124A, GOT1, HABP4, HSPD1, INSIG2, JOSD1, KANK2, NCAPH, NUMBL, PDE4A, PWP2, RAMP1, RHEB, RPRD1B, SC5D, SEMA7A, SLBP, SLC7A1, SLC7A5, TAS2R50, TMEM184B, USP36, UTS2R, ZAN, ZBTB8A, ZFP2
